Source: Rummagene, which extracts columns of genes from supplementary tables. Genes are given as human symbols even where the study used another organism, and not in the table's order.

Genes (6): IL10 IL6 IL17A IL4 TNF IL2
Column: Table1.docx-2-8

Paper: PMC10616592
